Paper: PMC11483384
Source: Rummagene, which extracts columns of genes from supplementary tables. Genes are given as human symbols even where the study used another organism, and not in the table's order.

Column: ao4c04212.nxml-Table_1-NO_1; ao4c04212.nxml-Table_2-sample_1
Genes (10): RPS17, RPS21, RPS16, RPS24, RPS19, RPS23, RPS25, RPS18, RPS20, RPS15
